Paper: PMC11377155
Source: Rummagene, which extracts columns of genes from supplementary tables. Genes are given as human symbols even where the study used another organism, and not in the table's order.

Column: NIHMS2014139-supplement-MMC5.xlsx-Sheet1-Table_S4_U2OS_CRISPR_Cas9_genetic_screen_top_hits_in_GO_category_RNA_metabolic_process_GO_0016070
Genes (38): ADAT3 BUD23 CCNH CNOT1 DBR1 DCPS DDX1 DDX49 ERCC2 EWSR1 FAM50A GTF2H4 HSD17B10 KAT8 MARS1 MED12 MED16 MED23 MED24 MRTO4 NOC4L NOP14 NOP2 NRDE2 PABPC1 PDE12 POLR2D POLR3H PPP2CA RPF2 RPS19 TSR2 URB1 UTP25 WDR43 WDR82 YARS2 ZPR1
